Paper: PMC8479655
Gene lists read by software from the paper's tables and supplementary files (Rummagene). Names were converted to human gene symbols, whatever the organism studied; row order is not kept.

Column: btab192_supplementary_data.pdf-1-pert_iname
Caption: **Supplementary data**  Click here for additional data file
Genes (39): LPGAT1 LSM6 MAPKAPK2 MAPKAPK3 MAPKAPK5 MIF MRPL12 NT5DC2 NUP88 PARP2 PLCB3 POLE2 PPIE PRKAG2 PSMB10 PTPN6 RAB11FIP2 RALB RHEB RNF167 RPN1 SLC25A4 SNX11 STIMATE STK25 STUB1 STXBP1 SYPL1 TATDN2 TM9SF3 TMEM50A TSKU UGDH USP14 USP6NL VAT1 VDAC1 WIPF2 YME1L1
